Source: Rummagene, which extracts columns of genes from supplementary tables. Genes are given as human symbols even where the study used another organism, and not in the table's order.

Genes (6): EGFR, ALB, CASP3, MYC, VEGFA, JUN
Column: 12672_2024_Article_909.nxml-Table_2-Antibody

Paper: PMC10902223
